Gene lists read by software from the paper's tables and supplementary files (Rummagene). Names were converted to human gene symbols, whatever the organism studied; row order is not kept.

Genes (43): BCL2L11 HAT1 TSC1 BACH2 CFLAR SLC39A7 DNMT1 AXL RIPK3 BCL2 HDAC9 EGFR ID1 SIRT2 CASP8 PANX1 LEF1 TRAF2 FASLG TRIM11 TLR3 IPMK IDH2 PLK1 ZBP1 MYC KLF9 TNFRSF1A STAT3 TNFRSF1B RNF31 TNFSF10 FAS TNFRSF21 MYCN FADD GATA3 MAP3K7 IDH1 HSP90AA1 SPATA2 DIABLO TARDBP
Column: Table1.xlsx-Supplementary_Table1-Supplementary_Table1_43_necroptosis_genes_screened_by_survival_analysis

Genes (1986): COL1A2 DNAJA4 HLA-DQA1 PDE4B CD84 OVGP1 FOXM1 CHP2 LCK CD109 GLT8D2 TOB1 FCER1G TACSTD2 GPD1L RASL12 CTSC PPP1R16B LYL1 PODNL1 CASP1 KRT6B SLPI FPR2 TMEM200A KIF2C FSCN1 ZNF365 ASCC2 PRR15 ACAA1 SUCNR1 RNF19B IL15 PABPC1 PCSK5 MYCN IL1R2 SLC5A7 CXCR3 BHMT PPM1H FBN2 GPC3 SH2D4A KCTD15 CXCL6 ATP1A4 CD3D POPDC3 DCN SNAI2 OLR1 CCND2 MZF1 EDARADD FKBP5 TFF1 NHERF4 HCST TNFAIP6 SAT1 COL14A1 RHBG SELPLG COL6A1 CD37 ANKRD29 CAV2 NRP2 MSR1 CYB5A CCL11 TTYH2 SPC25 GPNMB POGK GSN KLK11 ROR2 FXYD6 KDELR3 TCP11L1 SLC12A8 WWTR1 IFT140 SDS MLPH ACOT7 EVI2A SH2B3 SH2D5 FBN1 FEN1 IL2RA PIK3CG CD163 IER3 CD2 VNN1 IGF2 KCNQ1 TDO2 GPRC5C HLA-DRA IFI16 PTCHD1 MSN MUC4 OR13A1 ANGPTL2 OAT MSRB3 KCNJ15 FOXJ1 SMOX SIGLEC12 DACT1 FBLN5 FBXO27 FKBP10 BIRC3 ACTG2 TPX2 LAYN SP110 CCL23 GGT5 FHL1 HLA-G ITGA4 TBX6 FHOD1 TRIM31 SPIB TAGAP ABCD3 MMD TPPP3 CPNE8 MMP1 ARHGAP23 MN1 GNB4 TBC1D10C EVPL CXCL11 MAP7D3 PTGDS IRF8 FXYD5 SPECC1 SPRR2A CDCA5 CEBPB PIM2 MKI67 SAMD13 MYO10 POSTN RASSF7 AQP9 IMPDH1 TMEM134 MMP9 PCP4L1 TGM2 UAP1 EPB41L2 SYTL5 RCN3 TNFAIP3 VEGFC SERPINB9 CTLA4 CDK5R1 KIF23 NFIX AURKB COMT FGFBP1 TMEM184A CSF3R EGFR AOAH MME TK1 SRGN CFI HLA-A ZNF320 PACRG NMT2 C1QA MPZL2 DIAPH3 OVOL1 UPK2 INA CLDN23 TREM1 CCR2 MRC2 SYTL1 EDN1 KCNN4 SEC14L2 SULT2B1 CMKLR2 EPDR1 PRTFDC1 ADA IFNG B2M ITK ITGB8 ACOXL KIR2DL4 UBE2E2 RPL39L WIPF1 CGN SLC44A3 KRT4 LBH LRRC32 CCNA2 TRIB3 HFE FSTL1 CASQ1 MT2A SLC6A8 RNF128 IDUA CNTN3 FCGR2A RIN3 CD48 SH3RF2 FUCA1 NLRC5 MMP14 TTR RCSD1 PDGFRA FOSL1 CCDC8 SLC44A4 SMAD6 CD7 ATP8B2 CYP4F11 ILDR1 USP13 SLC7A4 UPK1B FCGR2B IFIH1 RGS20 RAC2 RCAN1 ELK3 ETV5 PYGB PVR HSD17B2 STAB1 TMT1A S100A4 PLOD2 DHRS9 SLC16A5 KRT81 SLC41A2 CD99L2 CALML5 NPC1 EVX1 RBPMS SRPX SCRN1 PAPPA CD24 SNRPN F13A1 STC2 FLRT3 S100A7 E2F7 TMEM154 GNG2 SCG2 CREB5 COL7A1 FXYD3 MS4A6A KLHDC7B LIPH THBS1 KRTCAP3 ERBB3 IL32 HSPA4L GNL3 VILL PARVG MSMB PNMA1 CCDC102A MPEG1 MT1G STX19 RRM1 NRG1 PTX3 FMO1 CCNB2 RAB11FIP4 RAB25 TMEM64 SGCE STEAP4 AZGP1 CAPN2 FUT3 HLA-DOB SLC30A2 KLF5 DOCK10 PNCK ZNF175 AR PAPLN PLCE1 HPGD DES CCDC80 SHROOM1 PAQR4 CD6 VCAN SSH3 AOX1 PLEKHA6 MCM2 GFI1 LRRC8A GBP4 IKZF2 IGFBP3 AADAT MRGPRF PDLIM7 ME1 SH3BP1 SDCBP2 PDGFRB ID4 NEDD4L ID1 MAMDC2 CTSZ UAP1L1 NEXN CAV1 SLC6A9 JAM3 NMU RECQL THSD1 SLC39A14 PLCD3 CLEC7A ADORA3 CENPA CYP2J2 NGF CD70 HS6ST2 TASL CD83 SH3YL1 ST3GAL6 FN1 ABCC3 ENTPD1 MAMLD1 BIN1 SEMA3A NEK6 DHRS2 MYL9 TM7SF2 RAB27A EMILIN1 CDC25B SMOC2 LIPG PMP22 PLEKHH3 ERN2 TUBA4A CPA3 FREM2 FILIP1L KRT14 CDCA7L RENBP EHBP1 CDC20 FBLN7 CXCL12 ZBP1 KRT16 CAP2 SERPINB7 VGLL1 CCNA1 TPP1 HS3ST6 TNFRSF1B EVI2B MCM6 SERPINB13 FGFR3 MGST1 GPR161 SIRPA CYP1B1 LILRB1 SEMA5A SULT2A1 GGH PKP1 CD38 TMCC3 RIGI C9orf40 OLFM1 NR3C1 OSMR RRM2 IQGAP2 KLF9 ABAT CAPN13 DCBLD1 BTK TLE6 GRHL1 SPRR2E CCR1 G0S2 RASGRP1 MNDA PGM2L1 RAET1L CTSK AGTRAP TNFRSF9 OLFML2B PTGS1 PITPNM2 GOLT1A FMNL2 ROBO1 DSE CCL13 HCLS1 LRRC25 AP1M2 YWHAH SETMAR SH3BP4 ZNF552 DSP SYDE1 DNASE1L3 P2RY10 CBLC ADAMTSL4 PDGFC RASEF PPFIBP2 MPP1 SIDT1 LCN2 FLNA ORAI1 ARHGAP9 GNA12 TNFRSF12A SORL1 PLA2G7 PTTG1 ALDH1L1 SLC29A3 COPZ2 TLR2 SIT1 CXCR6 PHF19 ASPM CDH26 PDPN IL7R SPP1 LAG3 ESPN FASLG SLC6A14 TSPAN4 ECM2 MAD2L1 BEX4 CLIC6 MGLL HOXA5 SFRP2 ACOX1 BCAM PRICKLE1 PLEKHH1 ZEB2 ABCA10 PLA2G10 POLR3G NUAK2 SULF2 IFITM1 TIMP1 E2F2 RGS4 CRH LNX1 RAB23 TBX1 CRB3 PCDH7 CORO6 DAB2 SCNN1G LCP2 CYP1A1 CSF1R PITX1 ZIC2 SUSD3 SLC7A7 ITGA1 GCNT3 LMCD1 OVOL2 ARHGEF19 ADORA1 TWIST2 ECHDC2 MGST2 CDT1 LAIR2 MYLIP DNMT1 IGFL2 FA2H AIF1 MYO1B PCBD1 ACSM3 SYT17 CXCL9 CCNO MICB HNMT NCAPG FYN NT5DC3 GPR37 MFAP3L DEPDC1 GSTM1 IL6 FGD1 DACT3 ID2 TRIM47 EPHB2 IFIT1 EXO1 SERPINF1 APOBEC3A KIFC2 CD209 GPM6B NADSYN1 DEGS2 MX1 MAP1A TCF7L1 GSTA1 CFL2 SGPP1 NID2 ACTB SLC9A4 ATP1A1 RASSF6 TESC TFF2 FGL2 AKR1B10 ANXA10 PPP2R3A MAOB FBLN2 LST1 MAGEA3 SLCO3A1 RNF145 KCNJ8 MXRA8 FAM20C LOX TAGLN LAP3 FCRLB GCNT1 LUM IGF2BP2 TMPRSS11D BIRC5 G6PD COMP CKAP2L SLC43A3 SEMA6A LRG1 NNMT BCL2A1 DYRK3 KRT13 ZNF91 TAF4B F3 EMP1 SLC27A2 MMEL1 GALNT10 BMP3 ZAP70 TTLL3 B3GNT3 CTF1 GNLY C1R FLI1 CCL24 MPP3 WNT7B APBB1IP EBI3 BCKDHB S100A12 ST8SIA4 TNFRSF11B SHROOM2 UGT8 HMGCS2 WSCD2 TUBB6 MAD2L2 HMGA2 IL1RAP HEPH SH3GLB2 SLC7A1 TBX2 CD3G CCL19 LAD1 CHI3L2 PALLD PAM LAIR1 PHLDA1 PRSS3 PRR16 TLN1 TTC7A GSTM4 GLB1L2 SLC1A4 FZD2 SNCG NDE1 CDKN2A GBP1 CD80 BTBD16 REEP2 ARHGEF4 PTPRZ1 IL20RA PVALB TLR1 MYADM FBXO5 COL8A2 GCLC GATA2 PNMT PLAGL1 ANXA9 ANXA6 PDLIM4 FGFR1 WBP1 FBP1 C5AR1 SLC2A5 RAB31 PLSCR4 CDC50B HIPK2 IL24 ABHD12 NDC80 EXT1 LCP1 CSF2 SLC14A1 MATK AKT3 C1S CSDC2 MAPK12 ICA1 GAL PRDX4 EMP3 SERPINA1 CTSG RGS10 CPXM2 MXRA5 CXCL10 SBK1 PKMYT1 PDZK1IP1 KCNMB1 UST MTHFD1L PLXNB3 CARD11 UGT2B7 CDH11 THBS2 PAPSS2 HSPB6 ARHGAP15 RNASE7 GZMH CCL7 NKG7 CEACAM5 PLK2 SLC1A3 NCOA7 SOD3 LAT2 TMPRSS2 KRT75 COL8A1 DTX4 UCN2 RAMP1 ZNF385A MOXD1 PLOD1 CD300LF SMS ITGB5 ANLN TUBA1B WWC3 VASN AQP3 ZYX CYP24A1 RASA3 SCIN LILRB5 COL5A1 GYPC LGALS1 UPK3B NOTCH2 PRRX1 RHOC PLEKHO2 MT1F EID3 HMMR ATP2C2 SCNN1B OXCT1 ITGB2 COL16A1 ZNF823 CNKSR1 OAS2 FSTL3 TMEM158 MYO5A IFI44L MUC20 DNAJB5 PTPN7 ANTXR1 TXNRD1 PRRX2 STXBP1 KLF13 TMEM163 PDLIM3 AHR KRT6A LAMC2 UGT2B15 RGS1 CYTL1 VCAM1 RHCG STARD4 CCL26 MFNG ARSD SLC9A1 FOLR2 DUOX2 CD14 SPAG4 GBP5 DEPDC7 PLAU DHRS3 TM4SF1 RBP1 COL4A1 CACNA1I HS3ST3A1 GATA3 SIGLEC9 ALDH2 CD79A TMEM97 ASAH1 DSC2 NETO2 MAF ATP8B1 LAMP3 NINJ2 PARVB ICAM1 TRIM22 ACOT11 ZNF683 S100A10 FNBP1L ZNF439 PPP2R2B HERC6 MMRN2 CD5 RHPN1 PLXDC2 MYH11 TRPV2 IGFBP6 DUSP14 FAM43A RAD51AP1 TNFRSF19 GTSF1 NXN CHN1 NOD2 SLITRK6 CYP4B1 CXCL2 KIF5C MLLT11 ECM1 TMPRSS13 SAA1 GAS1 SERPINE2 NAV1 CDH2 ARHGAP22 SGCB CCNB1 EPN3 PIGZ BMP2 MMP2 ELOVL5 GPX2 TNFSF10 ZNF436 LIX1L OXGR1 ALOX5 ZFHX3 TEAD4 CHSY3 RASD2 ADAM19 CD44 TGFB3 ADH1C CDC42EP1 TRIM2 CXADR SPRR2D CCL21 SPINK1 SLC37A1 CDH23 ACTA2 PLAUR LEAP2 C1orf54 SPHK1 HLA-DMB TNS1 VIM DECR1 RAB17 GJB2 CEACAM6 MST1 LRP1 LGALS2 MAP2 ALDH4A1 EEF1A2 GRK5 BNC1 DYSF VMO1 RALGPS1 IFIT2 MELK TPSAB1 MMP11 CTSE TMEM171 APCDD1L KLK8 SPATA20 ADAMTS14 CTHRC1 ABCC5 UGT1A1 SOX9 ARL4C TNFAIP2 TNNT3 GPR132 SACK1A PI3 CD69 LRRC15 SUOX SORCS2 PLS3 STOM CD8A WAS TGFBI CDH3 RARRES2 LY86 CD72 SLC9A2 GUCA2A C6orf15 PSCA GLTP ANPEP OSR2 EHD1 KLK13 KIF11 HOXB4 DGAT2 TFPI FOS RPS4Y1 ITGAM PSMB9 COL5A2 EPHB3 ARHGEF10L MAPRE2 CH25H TCF4 CDKN3 RGS18 BCAS1 GKN1 NRP1 COL18A1 RNASE6 FAM3B PTGFRN NPAS2 FGF7 HLA-F KREMEN2 PRSS21 ADAMDEC1 EPS8 AXL TGM1 ISG15 LATS2 CD27 IVL TNF FNDC1 COL15A1 MAP4K1 SPIRE1 FIBIN ACP5 BATF3 TSPAN12 SPIN4 SPANXB1 CD3E CLDN7 ELOVL4 LILRB2 TMEM38B OSCAR DPT KIF14 OSR1 CLIP3 DSC3 RRAD ISG20 FAP BOC CD53 ANKRD1 IFI44 COL5A3 DPYSL2 SFN PRR11 SAMD9L ADAMTS2 CYP27A1 CCNG2 SAMSN1 AIM2 SIGLEC1 NPTXR SYTL3 ITGA5 DUOXA1 RAB7B BDKRB2 OSM PLS1 PTHLH PTGIS RNF130 DENND1A CRISPLD2 GNG11 PCOLCE SETBP1 S100A5 SGMS2 S100P CRTAC1 DENND2D KIFC1 SPOCK2 CALU ELMO1 IL2RB MSH6 ITM2A PCOLCE2 GAS7 ALAS1 CXCL5 EHF HOXB6 RAB32 S100A8 HLA-DOA NES CEP55 NGFR MAP7 LDHA PODXL2 PIK3C2B GZMK SFRP1 MYEOV PMEPA1 SPON1 KRT5 CNTN1 DDX60 LYZ KITLG TM4SF19 EPGN PLA2G4C SH3KBP1 HEG1 SLA2 EMX2 S100A16 S100A3 HOXD13 MFAP4 CALD1 EREG TOX SYT11 C14orf132 WDR72 CD300C FERMT3 LRRC8C HAVCR2 KLF15 ELOVL6 UPK1A SYT8 APOL4 EPSTI1 SLC23A2 SCEL PGCKA1 IL6R C1QB L1CAM GRB7 IFI27 KRT20 DUSP2 BATF2 MMP12 IGSF21 CBR4 CLEC5A PXDN CD248 SLC22A3 CDK6 MAPK11 IL12RB1 PDZRN3 GNGT2 FCN1 UGT1A10 CD52 MALL WNT5B GPR27 ACTC1 ADCY3 EFHD1 ABI3 GEM LYVE1 PLK1 PRRG2 NR2F6 TOX3 MANSC1 GRHL2 MYO1G MYO5B SERPING1 MYLK CLEC10A SOD2 C2orf15 CSF3 MCFD2 STIL OGFRL1 VIPR1 MYO7A ACSL5 CNGA1 SCG5 TSPAN8 LTB4R MUC16 HPSE LDLR VSIG4 CRYAB DDR2 CXCL16 PECAM1 BCAT2 REEP6 ICOS C1QTNF1 MFAP5 EPB41L1 FBLN1 ZNF521 SHCBP1 ZNF211 CENPN PIK3CD TREM2 IL6ST FAM3D GPRIN1 CD86 SLC2A3 C1orf162 IL1B CXCL13 SERINC2 BST2 MBOAT2 SIGLEC15 SFRP4 CTSB FPR1 ADAM12 IL27RA HLA-DPB1 SACK1C SLFN11 GDF15 TNFSF13B TSPAN5 CDCA4 ANKRD50 SIM2 PROS1 KATNAL1 FABP4 GALNT6 CAPS TMC7 GSTM2 TAP1 ATL3 HLA-DPA1 HAPLN3 IRF7 EPS8L3 PLA2G4F DOK2 COL12A1 SOX7 SLAMF7 KRTDAP RNF217 LYN ST3GAL5 LDLRAD3 ZSCAN16 ALOX5AP ARSJ KPNA2 IFI35 CAB39L PILRA SRD5A1 IGF2BP3 ZNF254 ITLN1 IKZF1 TLR8 TAP2 ASTN2 ZNF281 NTN1 SAA2 DOCK11 TNNC1 SLC16A2 CAMK2N1 SLCO2B1 S100A9 CORO1A TMEM176B BAIAP3 NHSL3 PLN RTN1 CLEC2B ZNF121 CX3CL1 HS3ST1 MT1M NPNT STAT1 MS4A4A RRAS CDA IL13RA2 CEBPA PDCD1LG2 CILP COL11A1 DEFB1 TRAM2 OLFML2A IFITM2 CD247 PAQR8 STAT4 TIPE2 ARHGAP4 CERCAM TBC1D8 BGN SLC38A4 DKK3 HOXD11 SLC22A5 TMEM45B SIGLEC10 IFI6 C3AR1 TRAF1 HTRA1 HSD11B1 PLEKHO1 ID3 PTPN13 CKS2 PLXNB1 STX2 CCL3L3 TSHZ3 ACVR2A CES1 IRF1 SDC1 C1orf116 SACK1D KRT1 ISYNA1 DEK POF1B LAMA1 KLHL5 FOXQ1 GIMAP1 SPRR1A MYBPC1 SLC24A3 COL6A2 PLLP SPOCD1 MT1H DAPK1 GFOD1 CUEDC1 ZNF443 AP1S2 WNT11 PIR S100A7A VNN2 SLAMF8 GIMAP7 ENPP5 TST LIMCH1 PRNP TOP2B S100A6 BNC2 C1QC NT5E IL2RG LTF HES1 CYP4F22 RUNX2 ALDH1L2 MAL2 ISLR SOCS3 RACGAP1 RAB15 SCARA3 GPR84 PLCH2 SCARF2 MSX2 COL1A1 GPR160 CHST3 PTPN12 PAQR7 ANKH CCL4L2 MMP3 TIMP2 LGALS7 PTK6 CYP4F3 CFB OASL SLC11A1 EHD2 TRAPPC6A AEBP1 HLA-DRB1 LRIG1 CYBB PRF1 PLA2G2A GIMAP4 ZBED2 RAPGEFL1 SHH ELF5 EFNB2 CTSH LYLDT1 DUSP7 P4HA2 ADAM23 CENPF RGL1 FRY SLC2A12 C3 GPR65 PLCL2 PPP1R3C EOMES GZMA SPINK4 RASSF4 RUNX3 FLNC TNNT1 BDKRB1 FGD6 ABCC4 FCGR3B DSG3 PLEKHA4 CCL8 ARHGAP24 ALPK2 TJP3 FOXA1 GDPD2 PRDM1 BTG2 SLIT2 LY6E PPP1R14C VAV3 UBE2L6 SNX10 LAMA4 DPP4 LILRB4 STC1 TMC4 DCBLD2 FRMD4B SOCS1 CLIC4 ZNF469 ZNF486 CCL20 ZNF432 PIK3AP1 CSPG4 OLFML1 SERPINB3 PADI3 EDNRA ADCY7 HMOX1 KRT6C FERMT2 ANXA5 TH ACSBG1 CAPNS2 ACOX2 OLFM4 MYH14 CD82 PLEKHG6 LTB TRIM24 KIF4A NFAM1 DPYSL3 TGFBR1 GPR34 MSI2 LAMA3 SLC7A5 MAPK10 PCSK9 FXYD4 CHMP4C IL20RB RFTN1 PDE9A MT1E IRAK1 GIMAP8 PM20D1 CD74 ELMO3 NCAPG2 CPVL CORO1C AP1G2 TUBB2B ITGAL SACS TRIP13 CCL18 DIO2 COX7A1 NEK2 SPRR1B PTPRM GBP6 FJX1 TNFSF4 FGD3 POU3F1 CLCA4 RNASE2 SBSN KCNE4 TNFRSF18 SCAP LAPTM5 ATF7IP2 TAC3 HLA-DQB2 FOSB OLFML3 SRC TLR6 NFIL3 EMILIN2 MOGAT2 ARRB2 ATOH8 HOXB7 AK1 DTL SPIRE2 SLC4A11 BNIPL CHST7 SLC16A3 PGAP1 LILRB3 MAL TMEM45A SPN TGFBR3 ALDH5A1 SP6 HLA-B IL11 APOE ST6GAL1 TMEM51 TUBB2A P2RY6 TLE2 NINJ1 FPR3 CST7 TNFRSF4 IGSF6 HBEGF PSMD2 PPARG EFEMP1 MTHFD2 CNN1 HIF1A HSPB7 NDRG2 PSTPIP1 CYP4F12 TSPAN6 RGL3 RUSC2 MMP7 NEIL3 TNFSF9 AURKA MCCC1 MAN1C1 ZMYND15 PSMB8 PDCD1 MAOA TBX3 TRPS1 COXFA4L3 TWIST1 HOXB8 TPST1 CDKN2B VAV1 AKR1C2 KRT19 LIPE DKK4 ELF3 PTPRC KLC3 CAPN5 VSTM2L GABBR2 PTPRR SGK2 CYBRD1 GPR15LG IL21R SCCPDH SH2D1A RPRM PLA2G2F ECT2 SORBS3 CLMB ST3GAL4 TLL1 GRHL3 GGT6 HES2 CD274 GLIPR1 ITM2C SERPINE1 GABRP COLEC12 NSUN6 DPYD FAM110C NCF1 D2HGDH FABP6 SH3BGRL2 SLC7A11 CPA4 MAGEA4 SLC15A3 MFAP2 TINAGL1 SLCO1B3 HAS2 SLAMF6 FAM20A CIITA NCF2 CYP26B1 HTRA3 IL10RA NCKAP1L ERBB2 NUAK1 PIK3IP1 CD96 IL4I1 DUOX1 CD2AP ERP27 GAL3ST4 RSAD2 MAP1B SERPINB1 LYPD6 SLC38A5 FCGR1A GAS6 TMEM47 CCL3 PPP2R2C RFC4 CHRDL2 HK3 ITGA11 COL3A1 SNX8 TYROBP FUT9 C6orf141 CLDN4 CACNB3 ACOT9 TMEM176A ANXA3 PARP9 FCGR3A UCHL1 ATP10B TUBA1A JAZF1 CPXM1 TNNI2 SYNGR1 MMP13 NLRP3 SCUBE2 IL13RA1 PLAC8 MT1X SNAP91 IL18BP MPPED2 KRT8 PTMS IL18 MSC KCNH4 EPHB6 SP140 LY96 TMPRSS4 GZMB MYC TNFRSF21 CYP4F8 NAMPT ME3 PATZ1 SCD5 TFPI2 HOXB5 CCL2 FNBP1 MCCC2 ORMDL3 CNN3 KLK7 HLA-DRB5 CDCA7 IFIT3 ANXA2 C2 NEIL1 DQX1 TIPE3 DEGS1 STK17A CMKLR1 ACP6 PROM2 OPTN CMYA5 KLHDC9 ANXA1 MARCO AOC2 TEAD2 ENTPD3 IMPA2 TEKT5 SPI1 CDH1 STX11 KCTD12 BATF SASH3 SLC45A3 GREM1 BMP7 THY1 TMEM125 AKR1C3 TPD52L1 RRAGD GJB6 SGPL1 UCP2 COL10A1 GPR68 MRAS GDPD3 ADCY9 ZNF114 NUDT11 CROT RGMA CXCL1 MCM10 TRAK1 NAB1 SECTM1 CXCR4 CD93 AFAP1L2 MFGE8 LILRA5 MUC2 PDE10A NFE2 VSNL1 PKIA FAAH IGFBP5 CDC42EP5 ITGAX HERC5 PLEKHA7 GFPT2 GPX3 CDCA8 CALB2 PSIP1 IDH1 TPM1 PLCD1 SNX31 ALDH1A1 CASP14 RAP1GAP SLAMF1 VSIG2 RASSF9 SPON2 SAMD10 ACAT1 RHOD TBXAS1 FMOD RNASE1 SPRR2G CLCA2 SLC39A8 KIF18A BLVRA MGP DHCR24 NHERF1 ZNF692 APOL3 IFITM3 F2R COL6A3 HCK MAFB FOXD1 TMEM132A GZMM HAS3 TNS4 SLC2A10 UPK3A EIF5A2 PWWP2B KLK5 BAMBI GNG4 PPP1R9A ZNF532 PTPN22 KLK6 SAMD9 RGS2 AGR2 CPE TNIP3 IFI30 ACTN1 CCL5 SLA NID1 ARL14 ZNF626 DOCK2 ITGB3 IL15RA IRX3 CLCF1 MCOLN2 UGT1A6 ZNF662 B3GALNT1 TCN2 DBN1 FBXO32 SPRR2F TYMS BMP1 RECK BARX2 TBC1D9 PLEK STAP2 CYP3A5 TNC MMP28 CAPN9 ACY3 TPM2 KLK10 ANTXR2 HLA-DQB1 ARHGAP25 LAMP2 PODN HOXB3 CD47 HLA-DMA CCR5 KRT7 POU5F1 CD300A CD4 PTAFR RAB3IL1 SULF1 SERPINB2 P2RY13 CERK EGR2 CDCA3 MFHAS1 GSTM3 MAP4K4 MMP25 SEMA3F TGFB1I1 MS4A7 CD36 SPARC CD79B MYO1F MXRA7 MAP4K3 IFIT5 STK32A PLXNC1 SERPINB4 FAS MSLN MT1A TRAF3IP3 TGFB2 CLEC11A BCAT1 IL18RAP HEYL B4GALNT1 ARHGAP27 LRFN2 UBTD1 WNT7A GPC6 COL4A2 LGALS4
Column: Table1.xlsx-Supplementary_Table_4-Supplementary_Table4_2000_DEGs_by_differential_gene_expression_analysis

Paper: PMC11625674
